Paper: PMC3774664
Source: Rummagene, which extracts columns of genes from supplementary tables. Genes are given as human symbols even where the study used another organism, and not in the table's order.

Column: pone.0074184.s004.docx-0-Gene_symbol
Caption: to controls after significance values were corrected for multiple testing. Altogether, 240 genes satisfied (**Table S2**)  240 candidate genes for inclusion in the core biomarker gene set, satisfying 2 criteria: attaining false-discovery rate values below 0.05 and 50% reduction or increase in expression in DS amniocytes.(DOCX)  Click here for additional data file
Genes (239): ARHGEF16 DLC1 MRPL39 CCT2 TRPV2 WSB2 TBC1D3F PPP1CC CD82 RTCA CCND1 PLAAT4 TCF3 GRN ELL2 MAFG FOXO1 NSUN5 TYMS TMEM200A F2RL2 SERBP1 CSRP2 CBX3 SLC8A1 MMP15 SPOCK1 LMO7 FN1 PDZK1IP1 REC8 ADAM8 SLC39A13 ADAMTS5 UBE2N TRIO LAD1 PSMG1 TXNDC15 PCBD1 CX3CL1 GART PSMA1 SVIL MRPL34 CAVIN1 BEAN1 TIMM17A BTG3 CA12 EBPL AKR1B1 HNRNPD RAP1B MPP1 RTRAF LDHA ATP1B3 REEP3 NUF2 SOD1 TACSTD2 PSMD12 KDELR2 TNF SGSH TUBB6 ADAMTS9 SSR2 SRSF3 CLDN7 CDC42EP3 NID2 CXCL2 DSTN HDGF TPM4 CSF2 EIF3M MAL NDUFA8 TARDBP BIRC5 WDR4 CCT4 SDCBP SPCS1 BBC3 WWC1 BACC1 GTF3C6 CBX1 GATA6 GNB4 PET100 DMD PPP1R12A C1QBP FAM162A TXN NDUFV3 HSPD1 SAR1A SOX4 PAICS MRPS6 DONSON CHSY1 BNIP3 MBNL1 IL6 ATP10A SKA2 MRPL50 USP16 CDH1 ANXA10 INAVA DDAH1 CITED4 GFPT2 PPP2R2B RPL37A HOXC9 LYPD1 BZW2 EFNA1 ATP5PO HAPLN1 ARLN ARMCX2 NR2F2 MAL2 ZMIZ2 PRDX6 SPSB3 CLDN1 CBR1 LIMCH1 LOXL3 FTH1 TK1 NUDT21 NPM1 TSTD1 MGLL MXRA8 GPR68 TPCN1 SLC12A7 CFL2 GGCT DPH3 EMP3 MCM6 EPCAM SULF1 FGF1 SOD2 CACYBP PRDX4 SYAP1 HSD17B11 S100A6 KLF6 SAA2 TMEM205 PIGY LAMB3 FAM110C HMGN2 CHAF1B PPT1 RFLNB PPP2R3C BBS5 LTB CCND2 RANBP1 SEPHS1 POFUT2 CDH4 MICAL3 TRMT5 HSPA13 SAA1 CCNB1 FAM20C WBP4 AHNAK2 SMARCD3 COL5A2 WNT10A RGS4 CNRIP1 ACTB TNIP1 METRN TUBA1B SULF2 NDUFA13 ANTXR2 SPCS3 ICAM1 JAK1 MMP7 PGAM1 CDH11 NEFH UQCRFS1 KATNAL1 WASHC1 NISCH SCARB1 HSPA8 VWCE ANKRD17 PSMD1 PMEPA1 FAM20B GNG10 PSMC1 FZD4 C3 MAN2B1 C11orf24 SPOCD1 COXFA4L3 LMAN1 TSPAN5 DCUN1D5 RNF213 PDLIM4 GPX4 JUP BAG6 LAMA5 EML4 CYBA

Column: pone.0074184.s003.docx-0-Gene_symbol
Caption: for HSA21 genes, with 32 such genes showing significant deregulation in trisomy 21 amniocytes (**Table S1**)  32 chromosome 21 genes found differentially expressed in trisomy 21 in comparison with euploid amniocyte samples.(DOCX)  Click here for additional data file
Genes (30): CHAF1B LSS DONSON USP16 POFUT2 SUMO3 SLC19A1 VPS26C RUNX1 GART U2AF1 PCNT PSMG1 TRAPPC10 NDUFV3 ADAMTS5 BTG3 PIGP ATP5PO HLCS HSPA13 MRPS6 CBR1 AGPAT3 GABPA MRPL39 WDR4 ITSN1 RWDD2B SOD1

Column: pone.0074184.nxml--Gene_Symbol
Caption: core set of classifying genes was selected and included in the core biomarker set (**Table 1**)  Validation set characteristics, based on data from discovery stage in this study, in addition to data from other gene expression profiling studiesATP5OSONSOD1ITSN1SUMO3BTG3RCAN1USP16LAMB3
Genes (9): ITSN1 RCAN1 ATP5PO SON SOD1 LAMB3 USP16 SUMO3 BTG3
